Paper: PMC9629508 (part 1 of 2)
Source: Rummagene, which extracts columns of genes from supplementary tables. Genes are given as human symbols even where the study used another organism, and not in the table's order.

Column: Table_7.XLSX-greenyellow-Table_S7_Details_of_gene_members_in_key_modules
Caption: GLMP, LITAF in key modules were finally selected as hub genes for further study (**Supplementary Table 7**)  Click here for additional data file
Genes (280): AAGAB, ABCC1, ACO2, ADCY7, ADGRE1, ADIPOR1, ADPGK, ADPRH, AFG3L2, AHCTF1, ALDH7A1, ALPK1, AP2A1, APEX1, APLP2, APOBEC3B, AQR, ARAP1, ARPC1B, ASAH1, ATP6V0C, ATP6V1H, BAG6, BLTP3B, BMF, C1QA, C1QC, CCAR1, CCT8, CD163, CD164, CD63, CD68, CDK11B, CEMIP, CEP57, CFAP418, CHD8, CLCN6, CLEC7A, CLUH, COLGALT1, COMT, CRAT, CROT, CRY1, CYB561A3, CYBA, CYBRD1, CYP2D6, CYRIA, DCAF4, DCTN1, DDX39B, DDX3X, DDX47, DDX56, DECR1, DHRS3, DHRS7, DHX30, DKC1, DNAJB6, DNASE2, DOT1L, DPP9, DRAM1, DYNC1H1, DYNLL2, EFNA2, EFTUD2, EHHADH, EIF4G1, EIF4G2, EML3, ENPP4, EOGT, EPAS1, EPB41, EPB41L3, EPN1, EVI2A, EXOSC10, FAH, FASTKD4, FCAR, FCGR2B, FKBP15, FMNL1, FNBP4, FNTA, FSAF1, FTSJ1, GAB3, GALM, GBF1, GIN1, GJD4, GLIPR2, GLMP, GLS, GNG12, GPATCH11, GPNMB, GPR137B, GRK2, GRN, HECA, HECTD3, HELQ, HERPUD2, HEXA, HEXB, HFE, HMG20B, HS6ST1, HSD3B7, HUWE1, IFFO1, IFI30, IFRD1, IKBKB, IL17RA, ILF3, INPPL1, INTS1, IRAK1, ITFG1, ITM2B, ITM2C, KIF5B, KLF13, KLF8, KLHL12, LETM1, LIPA, LITAF, LMBRD1, LRPPRC, LXN, MAGT1, MAP3K5, MAP7D1, MARK2, METRNL, MFHAS1, MFSD8, MICALL2, MLF2, MOB1A, MORC2, MSL3, MSMB, NAA50, NFAT5, NIBAN2, NKG7, NOC3L, NOP9, NOSIP, NPC2, NUDT19, NUP155, NUP188, NUP214, NXT2, OCEL1, OS9, PC, PCBP4, PCK2, PDE8A, PDLIM7, PEX11A, PEX12, PHRF1, PNP, POLR1A, PPID, PPP1R37, PPP4C, PPP4R1, PPT1, PRCC, PTCD2, PTPRK, PTTG1IP, RAB14, RAE1, RANBP1, RAP1GDS1, RAP2B, RBM10, RBM25, RBM42, RBPJ, RCBTB1, REEP5, REXO4, RIOK3, RNASE4, RNF169, RNFT1, RPN1, RPUSD3, S1PR5, SCPEP1, SDAD1, SDC3, SDCBP, SEC11A, SEC62, SEPTIN2, SERPINB1, SF3B2, SFT2D1, SH2B2, SH3BGRL, SH3BP1, SHKBP1, SIN3A, SIPA1, SLC17A5, SLC31A1, SLC39A13, SLC3A2, SLC46A1, SLC7A7, SLC8A1, SNRNP200, SOWAHD, SPCS2, SPECC1L, SREBF2, SRRT, SRSF1, STARD3NL, SUMF1, SUMO1, SUN1, SUZ12, TCEA3, TCN1, TCP1, TFPT, TFRC, TMBIM6, TMED9, TMEM134, TMEM14A, TMEM35B, TMEM60, TMEM62, TMEM63A, TMEM97, TMSB4X, TOB2, TOE1, TPP1, TRIM28, TRIM36, TRMT1, TSC22D2, TSPAN4, UBA1, UBA2, UBE2Q1, UBXN8, UNC50, USPL1, UTP25, VARS1, VCL, VPS37B, WDR93, ZDHHC24, ZFR, ZFYVE16, ZSWIM6, ZSWIM8

Column: Table_7.XLSX-darkgrey-Gene_SYMBOL
Caption: GLMP, LITAF in key modules were finally selected as hub genes for further study (**Supplementary Table 7**)  Click here for additional data file
Genes (420): AARS1, ABCC3, ABCG1, ACP2, ADAM28, AGTRAP, AIDA, AIF1, AIFM1, AIRIM, AKAP5, ALDH1L2, ALDH4A1, ALDH9A1, AMBN, ANKHD1, ANKRD11, ANKRD24, ANKRD49, ANXA4, APIP, APP, ARF1, ARF6, ARFGAP2, ARFGEF2, ARHGAP10, ARHGAP15, ARHGAP25, ARL4C, ARL6IP1, ARL8A, ARSG, ASCC3, ASH1L, ATXN3, AXIN1, AZIN2, B2M, BAZ1B, BLZF1, BRWD1, C1GALT1, C1QB, C1orf122, C2, C2orf76, C9orf85, CAPZA2, CBLL1, CCAR2, CCDC25, CCDC88B, CCND3, CCNH, CCNL2, CCNT2, CD48, CD81, CD82, CDK13, CDK14, CEP76, CEPT1, CERS5, CFAP97, CHD7, CHRAC1, CLIC1, CLK2, CLN3, CMTM6, CNOT1, COG1, COPB1, CPEB4, CPQ, CPSF2, CTR9, CTSL, CTSO, CTU1, CUL3, CWF19L2, CYB5B, DARS1, DBT, DCAF13, DCLRE1C, DDX24, DDX27, DDX6, DENND4A, DNAJC7, DOK2, DOP1B, DPCD, DRAM2, EBPL, EGLN3, EHMT1, EIF4E3, ELP3, ERAP1, ERH, ERP29, EXOC5, EXOC8, FADS2, FAM13A, FAM204A, FAM32A, FBXO22, FBXO45, FBXO48, FCGR1A, FEM1C, FGD2, FGFR1OP2, FLNA, FN1, FNDC3B, FTH1, FUCA2, FURIN, FUT1, G3BP1, G6PC3, GCA, GIMAP4, GK5, GLCE, GM2A, GMFB, GMPR, GNB5, GNS, GOLGA3, GOLM1, GOLT1B, GORASP1, GOSR2, GPAM, GPKOW, GPR107, GPR35, GTF3C5, H1-3, H2BC21, H2BC5, HAPSTR1, HBS1L, HIGD1A, HINT3, HLA-DRA, HNRNPLL, HNRNPR, HTATSF1, ID2, IFI6, IFNGR1, IGF2R, IK, IKZF5, IL13RA1, ILRUN, ISCA2, ITGAL, ITPR2, ITPRIP, ITPRIPL1, JMJD1C, JMJD4, KCNIP1, KDM6B, KIAA2013, KIFBP, KMT2C, KMT5B, KPNA3, KRAS, LAMP2, LAMTOR5, LAP3, LAPTM4A, LAT2, LGALS8, LIN54, LRRC40, LSM14A, LY86, MAN2A2, MAP4K4, MAST2, MCM3AP, MDK, MED15, MED4, MED6, MFSD1, MFSD11, MGST3, MIB2, MICAL1, MICAL2, MLLT10, MRPL1, MRPL44, MRPL50, MRPS11, MT-ATP6, MT-ATP8, MT-CO2, MT-CO3, MT-ND1, MT-ND2, MT-ND4, MT-ND4L, MT-ND5, MT-ND6, MTHFD2, MTOR, MTRF1L, MYDGF, MYLIP, MYO1C, MYO9B, NAA35, NAB2, NAGK, NAV1, NCR1, NEDD9, NFE2L1, NFIA, NIPBL, NKIRAS2, NOL10, NR1H2, NR2C2AP, NREP, NRIP1, NUBPL, NUPR1, NYAP2, OSBPL2, OSTC, OSTF1, PACS1, PALS1, PAM, PAXBP1, PCBP1, PCNP, PCYOX1, PCYOX1L, PDCD1LG2, PDP2, PDS5B, PECR, PELO, PFDN1, PGGT1B, PHB1, PHF5A, PHKB, PIGT, PIK3R5, PILRA, PIN1, PLEKHF2, PLOD1, PLOD3, PMPCA, POGZ, POLR2B, POLR2C, PPARD, PPFIA1, PPIB, PRCP, PRKAG1, PRPF18, PRPF8, PRRG4, PSMC2, PSMD4, PSMD5, PSME3IP1, PSMG2, PTMA, PURB, QTRT2, RAB18, RAB3GAP2, RAMAC, RARA, RBM14, RBM4B, RBMS1, RCN2, RIN2, RNASET2, RNF103, RNF146, RNPEP, ROCK2, RPN2, RRAGC, RTCB, S100A9, SAFB2, SCD, SCNM1, SCO1, SEC14L1, SEC63, SELENOF, SELENOO, SERP1, SERPING1, SERTAD3, SHC1, SIDT2, SINHCAF, SLA, SLAMF6, SLC30A1, SLC38A6, SLC39A7, SMAD4, SMPDL3B, SMU1, SORD, SORL1, SPCS1, SPIN1, SREBF1, SREK1, SRGAP1, SRP19, SRP9, SSR1, ST3GAL1, STAG1, STAG2, STING1, SUCLG2, SURF4, SYNJ1, TAF1, TAF6L, TAX1BP1, TBC1D23, TBPL1, TEP1, TEX261, TIMCC, TIMM21, TLN1, TLR1, TM9SF4, TMBIM1, TMBIM4, TMEM109, TMEM128, TMEM135, TMEM140, TMEM165, TNPO2, TOP2B, TOPORS, TPD52, TPM3, TRAPPC4, TRIM39, TSC2, TSLIG1, TSNAX, TSPAN13, TSR2, TTC1, TXLNG, TXNDC12, TXNDC15, UBE2H, UBE2J1, UBE2NL, UFC1, UPF2, USP14, USP24, USP33, USP7, VAPB, VAV3, VCPKMT, VEZT, VSIG1, VWA5A, WDR26, WDR76, WFS1, WSB1, XBP1, XIAP, XPO4, XPR1, YIPF1, YIPF6, ZBTB22, ZC3H12D, ZC3H7A, ZFAND6, ZNF184, ZNF25, ZNF322, ZNF33B, ZW10, ZZEF1

Column: Table_3.XLSX-JXA1_vs_NC_18h-Unnamed_1
Caption: trend at 38 hpi. Up-regulated DEGs accounted for a more significant proportion (Figure 2B; **Supplementary Table 3**)  Click here for additional data file
Genes (288): A2M, ABCA1, ACKR4, ACOD1, ACSL1, ADAR, ADGRE3, ADGRG3, ADM, ADORA2A, ALDH2, ANKRD22, AP1S3, ARG1, ARHGAP9, ASAP3, ATAD1, B3GNT5, BATF2, BCL2A1, BPNT2, BST2, CALHM6, CAMK2D, CASP1, CASP10, CAT, CCDC85B, CCL2, CCL22, CCL24, CCL3L1, CCL4, CCL8, CCNG1, CCR5, CCRL2, CD14, CD24, CD274, CD36, CD37, CD40, CD9, CDC42EP3, CDH23, CEBPA, CEMIP2, CFD, CGAS, CHMP7, CHSY1, CIDEC, CISH, CLEC4E, CLEC5A, CMPK2, CNP, COLEC12, COXFA4L3, CPM, CPSF6, CSF1, CSF3R, CTSD, CXCL10, CXCL2, CXCL8, CXCR2, CYFIP2, CYP2S1, CYP7A1, DCSTAMP, DDX60, DHX58, DSE, DTX3L, DUOX2, DUSP5, DUSP6, EBI3, EDN1, EGLN3, EHD4, EIF2AK2, ENDOV, ENPP1, ENTPD7, EPSTI1, ETS2, ETV7, FABP4, FABP5, FAM20C, FBP1, FBXO32, FBXO39, FN1, FOXS1, FRAT1, FUNDC1, G0S2, GAS7, GBP1, GBP2, GCNT1, GHSR, GPM6B, GPR171, GPR18, GPR84, GPX1, HEATR3, HERC5, HERC6, HES4, HMGB2, IDO1, IER3, IER5L, IFI44, IFI44L, IFIH1, IFIT1, IFIT2, IFIT5, IFITM1, IFNB1, IL15RA, IL1A, IL1B, IL1RAP, IL27, IL7R, INPP1, IRAG2, IRF7, ISG15, ISG20, ITGA4, ITGB5, ITGB8, JADE2, KDELR3, LDLR, LGALS3BP, LMO2, LPL, LPXN, MAF, MARCKS, MARCKSL1, MARVELD1, MED25, MNDA, MOV10, MX1, MX2, MXD1, MXD4, MYC, NAAA, NAMPT, NCF1, NFKBIA, NFKBIZ, NLRC5, NMI, NT5C3A, NTN4, NUPR1, OAS1, OAS2, OLFM1, OTULINL, PADI2, PAPSS2, PARP12, PARP14, PARP9, PDE12, PDE4B, PELP1, PHYH, PI4K2B, PIK3CD, PIM1, PIM3, PKIB, PLA2G2D, PLA2G7, PLAC8, PLAGL2, PLCD1, PLEK, PLEKHA4, PLTP, PLVAP, PLXNA1, PMAIP1, PNPT1, PON1, PON2, PPA1, PPM1J, PSMF1, PXK, PYCARD, RALGDS, RASGRP1, RASSF4, RGS1, RHPN2, RNASEH2B, RNASEL, RSAD2, RTP4, S100A8, SAMD9, SAMHD1, SAMSN1, SAT1, SCP2, SEMA4A, SIGLEC1, SIPA1L1, SLAMF7, SLAMF8, SLC16A3, SLC22A15, SLC25A28, SLC2A5, SLC35D1, SLC36A4, SLC39A14, SLC6A6, SLC71A2, SLFN11, SMOX, SMPDL3A, SMS, SOCS1, SOCS3, SPP1, SPSB1, STAT1, STEAP3, STX11, STXBP1, TAP1, TAP2, TATDN2, TEC, TERF2IP, TFEC, TIMP2, TLR8, TMEM156, TMEM243, TMEM35B, TNF, TNFAIP3, TNFAIP6, TNFSF13B, TNIP3, TOR3A, TP53INP1, TRANK1, TRIM21, TRIM22, TRIM26, TRIM38, TTYH2, TXNDC16, UBE2L6, UBL3, UNC93B1, UPP1, USP15, USP18, XDH, YPEL3, ZBP1, ZC3H12A, ZC3H12C, ZCCHC2, ZNF618, ZNFX1

Column: Table_3.XLSX-JXA1_vs_NC_28h-Gene_SYMBOL
Caption: trend at 38 hpi. Up-regulated DEGs accounted for a more significant proportion (Figure 2B; **Supplementary Table 3**)  Click here for additional data file
Genes (556): A2M, ABCA1, ABCC5, ABCD4, ABHD12B, ABHD2, ACKR4, ACOD1, ACSL1, ACSL5, ADAR, ADCY5, ADGRG6, ADM, ADORA2A, AHNAK, AKAP7, ALCAM, ALDH2, ALDH9A1, ALOX5AP, AMPD3, ANKRD22, ANTXR2, ANXA1, AP1S3, APOBR, ARG1, ARHGAP15, ARHGAP9, ARHGEF25, ARID5A, ARL5B, ARL6IP5, ASAP3, ATAD1, ATF7, ATP10A, ATP13A3, ATP6V0A1, AVL9, B3GNT2, B3GNT5, B4GALNT1, BAG1, BAK1, BATF2, BCL2A1, BCL2L14, BDH1, BIRC2, BPNT2, BST2, C2CD3, C9orf152, CALHM6, CAMK2D, CASP1, CASP10, CASP3, CASP7, CASS4, CAVIN1, CCDC180, CCL2, CCL22, CCL24, CCL3L1, CCL4, CCL5, CCL8, CCNG1, CCR1, CCR5, CCRL2, CD101, CD14, CD24, CD274, CD300A, CD300LF, CD36, CD38, CD40, CDC42EP3, CDH23, CEMIP2, CEP44, CFD, CGAS, CHMP7, CHPT1, CHSY1, CIDEC, CISH, CKAP4, CLCN5, CLEC2B, CLEC2D, CLEC4E, CLEC5A, CLU, CMPK2, CNIH4, CNP, CNRIP1, COLEC12, COPZ2, COQ2, COXFA4L3, CPSF6, CRYBG1, CSF1, CSRNP1, CST3, CTSF, CXCL10, CXCL2, CXCL8, CXCR2, CYFIP2, CYP2S1, CYP4F3, CYP4V2, CYP7A1, CYTH4, DAPP1, DAXX, DBF4, DCBLD2, DDX60, DECR2, DHRS11, DHX58, DKC1, DNAJA1, DNAJB4, DORIP1, DPY19L3, DTX3, DTX3L, DUOX2, DUSP5, DUSP6, ECE1, EDN1, EEF1AKMT3, EGFR, EHD4, EIF2AK2, EIF4EBP2, ENDOV, ENPP1, ENTPD7, EPSTI1, ERAP2, ETFRF1, ETS2, ETV3, ETV7, FABP3, FABP4, FABP5, FADS1, FAM111B, FAM149A, FAM20C, FBP1, FBXO32, FBXO39, FCGR1A, FCN1, FKBP4, FN1, FOXS1, FRAT1, FRAT2, FUNDC1, FYB1, FYCO1, G0S2, GBP1, GBP2, GCNT1, GHSR, GIMAP7, GLRX, GM2A, GNL3, GNPTAB, GPM6B, GPR171, GPR18, GPR82, GPR84, GUCY1B1, H1-2, H1-3, H2BC21, HAVCR2, HBEGF, HCAR2, HEATR3, HERC5, HERC6, HES4, HIRA, HMCES, HMGA1, HMGB2, HMGN5, HPS5, ID3, IDH2, IDO1, IER3, IER5L, IFI35, IFI44, IFI44L, IFI6, IFIH1, IFIT1, IFIT2, IFIT5, IFITM1, IFITM3, IFNB1, IKBKE, IL15RA, IL1A, IL1B, IL1RAP, IL27, IL7R, INHBA, INPP1, IPO13, IRAG2, IRAK2, IRF1, IRF7, ISG15, ISG20, ISOC1, ITGA4, ITGA5, ITGB5, ITGB8, ITSN1, IVNS1ABP, JADE2, JAK2, JUNB, JUP, KDELR3, KIAA0513, KMO, LDLR, LGALS3BP, LGALS9, LMO2, LMO4, LNPEP, LPL, LPXN, LRP8, LY86, LYSMD2, MAD2L2, MAF, MAMDC2, MARCKS, MARCKSL1, MARCO, MAX, MCCC2, MCOLN2, MDK, MDN1, MED25, METTL1, MID1IP1, MIMS2, MNDA, MORC3, MOV10, MT-CYB, MT-ND3, MT-ND4, MT-ND4L, MTO1, MX1, MX2, MXD1, MXD4, MYC, MYO1D, N4BP1, NAAA, NAMPT, NAP1L5, NBN, NCOA1, NDRG2, NDUFAB1, NFKB2, NFKBIA, NFKBIZ, NLRC5, NLRX1, NMI, NT5C3A, NTN4, NUB1, NUPR1, OAS1, OAS2, OAT, OCSTAMP, ODF2L, OGFR, OLFM1, ORAI2, OTULINL, OXCT1, P2RX7, P2RY14, PADI2, PANX1, PAPSS2, PARP12, PARP14, PARP3, PARP9, PDE12, PDE4B, PDHX, PELP1, PHYH, PI4K2B, PIK3CD, PIK3IP1, PILRA, PIM1, PIM3, PKIB, PLA2G2D, PLA2G7, PLAC8, PLCD1, PLEK, PLEKHA4, PLTP, PLVAP, PMAIP1, PML, PNPT1, POGLUT3, PON1, PPA1, PPBP, PPM1J, PPM1K, PPP1R15A, PPP2R2A, PRCP, PRIMPOL, PRKAR2A, PRPS2, PSMA2, PSMA5, PSMA6, PSMB10, PSMB8, PSMB9, PSME2, PSMF1, PTAFR, PTGR1, PTPRO, PXK, PYCARD, R3HDM1, RALGDS, RASAL2, RASGEF1B, RASGRP1, RASSF4, RBL2, REEP1, RELB, RELL1, RETREG1, REV3L, RGCC, RGL1, RHBDD1, RHOBTB1, RHPN2, RILPL2, RLBP1, RMI1, RMND5A, RNASEH2B, RNASEL, RNF114, RNF19B, RNF39, RPIA, RSAD2, RTP4, RUBCN, S100A13, S100A8, SAMD9, SAMHD1, SAMSN1, SAT1, SC5D, SDC4, SEMA4A, SEMA4D, SENP3, SEPTIN11, SERPING1, SERTAD1, SETX, SFXN3, SH3KBP1, SHFL, SIGLEC1, SIPA1L1, SLAMF7, SLC22A15, SLC25A28, SLC25A38, SLC27A6, SLC35D1, SLC35F6, SLC36A4, SLC6A6, SLC6A9, SLC71A2, SLFN11, SMCHD1, SMIM14, SMPDL3A, SMS, SNX10, SOCS1, SOCS3, SORL1, SPN, SPP1, SPSB1, SQLE, STAT1, STAT2, STEAP3, STING1, STK17A, STX11, STXBP1, STXBP5, SUCO, TAGAP, TAP1, TAP2, TASL, TATDN2, TBXAS1, TCF4, TCP11L2, TEC, TENT2, TENT5A, TERF2IP, TFEC, TGM2, TICAM1, TIMP2, TLK2, TLR2, TLR3, TM4SF19, TMEM156, TMEM243, TMT1A, TNF, TNFAIP3, TNFAIP6, TNFSF13B, TNFSF18, TNIK, TNIP1, TNIP3, TNNI2, TNS1, TOB1, TOP3A, TOR3A, TP53INP1, TPCN1, TPGS2, TRAF2, TRAFD1, TRAM2, TRANK1, TREX1, TRIB1, TRIM21, TRIM22, TRIM26, TRIM38, TSLIG3C, TSPAN12, TSPAN2, TTC3, TTF2, TUT7, TXNDC16, TYSND1, UBASH3B, UBD, UBE2L6, UBL3, UCP3, UNC93B1, UPP1, USP15, USP18, USP25, VCAM1, VCPIP1, VKORC1L1, VMA21, VPS54, WARS1, WASHC1, WDFY1, XCR1, XDH, YPEL3, ZBP1, ZBTB5, ZC3H12A, ZC3H12C, ZCCHC2, ZDHHC20, ZFAND2A, ZFYVE21, ZNF280B, ZNF598, ZNF618, ZNFX1

Column: Table_3.XLSX-JXA1_vs_NC_38h-Gene_SYMBOL
Caption: trend at 38 hpi. Up-regulated DEGs accounted for a more significant proportion (Figure 2B; **Supplementary Table 3**)  Click here for additional data file
Genes (353): A2M, ABCA1, ABCC5, ACAA2, ACOD1, ACSL4, ACSL5, ADAR, AHNAK, AKAP7, ALCAM, ALDH2, ALDH9A1, AMPD3, ANKRD22, ANXA1, AP1S3, APOBR, ARG1, ASAP3, ATAD1, ATP13A3, B3GNT5, B4GALNT1, BAK1, BATF2, BCL2A1, BIRC2, BPNT2, BST2, CAMK2D, CASP1, CASS4, CAVIN1, CCL2, CCL24, CCL3L1, CCL4, CCL5, CCL8, CCNG1, CCR1, CCR5, CD24, CD274, CD300LF, CD302, CD36, CD40, CD81, CDH23, CDS1, CFD, CGAS, CHMP7, CISH, CKAP4, CLEC2B, CLEC4E, CLEC5A, CLU, CMPK2, CNP, COPZ2, CPM, CPSF6, CSF1, CST3, CTSF, CXCL10, CXCL2, CXCL8, CXCR2, CYP2S1, CYP4V2, CYP51A1, CYP7A1, CYTH4, DAXX, DDX60, DHRS11, DHX58, DNAJB4, DPY19L3, DTX3L, DUSP5, DUSP6, EDN1, EGLN3, EHD4, EIF2AK2, EIF4EBP2, ENDOV, ENPP1, ENTPD7, EPSTI1, ETS2, ETV7, FABP4, FADS1, FAM111B, FAM20C, FASN, FBP1, FBXO32, FBXO39, FCGR1A, FCN1, FGL2, FKBP4, FN1, FOXS1, FUNDC1, FYB1, G0S2, GBP2, GHSR, GLRX, GNL3, GNPTAB, GPM6B, GPR171, GPR18, GPR82, GPR84, GPX1, GUSB, H1-2, H1-3, H2AJ, H2BC21, HAVCR2, HCAR2, HEATR3, HERC5, HES4, HMGN5, ID3, IDI1, IDO1, IER3, IFI35, IFI44, IFI44L, IFI6, IFIH1, IFIT1, IFIT2, IFIT5, IFITM1, IFITM3, IFNB1, IL15RA, IL1A, IL1B, IL1RAP, IL27, IL7R, INPP1, IRAG2, IRF7, ISG15, ISG20, ITGA4, ITGA5, ITGB8, IVNS1ABP, KLF4, LDLR, LGALS3BP, LGALS9, LMO2, LNPEP, LPL, LPXN, LRP8, MAD2L2, MAF, MAMDC2, MARCKSL1, MARCO, MARVELD1, MCEMP1, MDK, METTL1, MNDA, MOV10, MREG, MT-ATP6, MT-ATP8, MT-CO2, MT-CO3, MT-CYB, MT-ND3, MT-ND4, MT-ND4L, MT-ND5, MT-ND6, MX1, MX2, MYC, NAAA, NAMPT, NDRG2, NDUFAB1, NFKBIA, NFKBIZ, NMI, NT5C3A, NTN4, NUPR1, NYAP2, OAS1, OAS2, OCSTAMP, OGFR, OLFM1, OTULINL, P2RX7, PADI2, PAPSS2, PARP3, PARP9, PDE12, PDHX, PDZK1IP1, PELP1, PGM2, PHYH, PIK3IP1, PILRA, PIM1, PIM3, PLA2G2D, PLA2G7, PLAC8, PLCD1, PLEKHA4, PLTP, PLVAP, PMAIP1, PML, PNPT1, PON1, PPA1, PPBP, PPP2R2A, PRCP, PRTFDC1, PSMA2, PSMA5, PSMA6, PSMB8, PSMB9, PSME2, PSMF1, PTGR1, PTPRO, PXK, PYCARD, RALGDS, RARRES1, RASGRP1, RBL2, REEP1, RELB, RELL1, RGS1, RHPN2, RMI1, RNASEL, RNF39, RSAD2, RTP4, S100A12, S100A8, S100A9, SAMD9, SAMHD1, SAMSN1, SC5D, SCD, SDS, SEMA4A, SEMA4D, SERPING1, SERTAD1, SETX, SH2D1B, SIGLEC1, SLAMF7, SLC16A3, SLC25A28, SLC27A6, SLC2A3, SLC35D1, SLC5A6, SLC6A6, SLFN11, SMPDL3A, SMS, SOCS1, SOCS3, SPP1, SQLE, SREBF1, SRXN1, STAT1, STING1, STK17A, STXBP1, STXBP5, TAP1, TAP2, TBXAS1, TFEC, TIMP2, TLR2, TMEM156, TMEM92, TMT1A, TNF, TNFAIP3, TNFAIP6, TNFSF18, TNIK, TNIP3, TNS1, TOR3A, TP53INP1, TPCN1, TRIM21, TRIM22, TRIM26, TSPAN12, TTC3, TXNDC16, UBASH3B, UBE2L6, UBL3, UCP3, UNC93B1, UPP1, USP15, USP18, XCR1, XDH, ZBP1, ZC3H12A, ZC3H12C, ZFAND2A, ZNF598, ZNFX1

Column: Table_3.XLSX-YC-2020_vs_JXA1_18h-Gene_SYMBOL
Caption: trend at 38 hpi. Up-regulated DEGs accounted for a more significant proportion (Figure 2B; **Supplementary Table 3**)  Click here for additional data file
Genes (215): A2M, ACKR4, ACOD1, ADGRE3, ADGRG3, ADORA2A, ALDH2, ANKRD22, AP1S3, ARG1, ARID5B, ARRDC3, ASAP3, ATF3, B3GNT5, BATF2, BCL2A1, BHLHE41, BPNT2, BST2, CALHM6, CAMK2D, CASP1, CASP10, CCL2, CCL24, CCL3L1, CCL8, CCR5, CCRL2, CD14, CD24, CD274, CD36, CD40, CDC42EP3, CDH23, CEBPA, CFD, CHD9, CHMP7, CIDEC, CISH, CNRIP1, COXFA4L3, CPM, CPSF6, CSF3R, CTSD, CXCL10, CXCL8, CYFIP2, CYP2S1, CYP7A1, DCSTAMP, DDX60, DHX58, DUOX2, DUSP1, DUSP5, EBI3, EGLN3, EGR1, ENPP1, ENTPD7, ETV7, FABP4, FABP5, FAM20C, FBP1, FBXO32, FBXO39, FDFT1, FN1, FOS, FOXS1, FRAT1, FRAT2, G0S2, GAS7, GBP1, GBP2, GHSR, GPM6B, GPR171, GPR18, GPR84, HERC5, HES4, HMGB2, ID3, IDO1, IFI44L, IFIT1, IFIT2, IFIT5, IFITM1, IFITM3, IFNB1, IL15RA, IL1B, IL1RAP, IL27, IL7R, INPP1, IRAG2, IRF7, IRS2, ISG15, ISG20, ITGB8, KDELR3, LPL, LPXN, MAF, MAP3K8, MARCKSL1, MARVELD1, MAX, MNDA, MX1, MX2, MYC, NAAA, NAMPT, NCF1, NFKBIZ, NMI, NR4A1, NR4A3, NT5C3A, NTN4, NUPR1, OAS1, OLFM1, OTULINL, PADI2, PAPSS2, PARP9, PGM2, PHYH, PIK3CD, PIM1, PLA2G2D, PLA2G7, PLAC8, PLCD1, PLK2, PLTP, PLXNA1, PON1, PPA1, PPARG, PPBP, PPM1J, PRCP, PRDM1, PSMD10, PTGS2, RALGDS, RASGRP1, RASSF4, REV3L, RGS1, RHOBTB1, RHPN2, RMI1, RNASEH2B, RNASEL, RSAD2, RTP4, S100A8, SAMD9, SAMHD1, SAT1, SCP2, SEMA4A, SGK1, SIGLEC1, SIK1, SLAMF8, SLC16A3, SLC2A5, SLC35D1, SLC36A4, SLC45A4, SMOX, SMPDL3A, SMS, SOCS1, SPP1, SRGAP1, SRSF12, STAT1, STXBP1, TAP1, TATDN2, TERF2IP, TFEC, TIMP2, TLR8, TMEM156, TMEM243, TMEM92, TNF, TNFAIP6, TNFSF13B, TNIP3, TP53INP1, TTYH2, TXNDC16, UBE2L6, UPP1, YPEL3, ZDHHC8

Column: Table_3.XLSX-YC-2020_vs_JXA1_28h-Gene_SYMBOL
Caption: trend at 38 hpi. Up-regulated DEGs accounted for a more significant proportion (Figure 2B; **Supplementary Table 3**)  Click here for additional data file
Genes (770): A2M, ABCD4, ABCG1, ABCG2, ABHD2, ACKR4, ACOD1, ACYP2, ADAM28, ADGRG3, ADGRL2, ADM, ADORA2A, AFF4, AGTPBP1, AK2, AKAP13, AKAP5, AKIRIN2, ALDH9A1, AMD1, AMZ2, ANKMY2, ANKRD22, ANXA1, AP1S3, APP, AREG, ARG1, ARHGAP15, ARHGEF25, ARID1B, ARID4B, ARID5A, ARID5B, ARL11, ARL6IP1, ARLN, ARRDC3, ASAP3, ASCC3, ASRGL1, ATF1, ATF3, ATF5, ATF7, ATG4A, ATP5MF, ATP6V0E1, ATP6V1G3, ATRAID, AVL9, B2M, B4GALT5, BAG3, BAK1, BATF2, BCL2L14, BCLAF1, BDP1, BHLHE40, BHLHE41, BLOC1S4, BMF, BMS1, BPNT2, BRD8, BRK1, BRWD1, BST2, C19orf53, C1QA, C2, C3orf70, C5AR1, C5orf24, CALHM6, CAMK2D, CARD19, CASP1, CASP10, CASP3, CASP8, CASS4, CCL2, CCL24, CCL4, CCL8, CCNG2, CCR1, CCR5, CCRL2, CD14, CD180, CD24, CD274, CD300LF, CD36, CD38, CD40, CD47, CD58, CD63, CD72, CD81, CD83, CD86, CDC42EP2, CDC42EP3, CDK20, CEBPA, CEBPB, CEBPZ, CEP44, CEP95, CEPT1, CFD, CFL2, CGAS, CHD1, CHD2, CHD7, CHD9, CHMP7, CHORDC1, CHRNA9, CHSY1, CHUK, CIDEC, CIMAP3, CISH, CITED2, CKS2, CLASRP, CLEC2B, CLEC2D, CLEC5A, CLK1, CLK3, CLK4, CLU, CMAS, CMPK2, CMTM6, CNIH4, CNNM4, CNP, CNRIP1, CNST, CNTRL, COQ2, COX5B, COX6A1, COXFA4L3, CREBRF, CRYBG3, CSTF3, CTSL, CXCL10, CXCL16, CXCR4, CYBA, CYLD, CYP2S1, CYSTM1, CYTH1, CYTIP, DAD1, DCPS, DCUN1D3, DDIT4, DDOST, DDX20, DDX60, DECR1, DENND1A, DERL2, DHRS11, DHX36, DHX38, DHX8, DIPK1A, DNAJA4, DNAJB1, DNAJB4, DORIP1, DRAM2, DTD2, DTX3, DTX3L, DUSP1, DUSP16, DUSP2, DZIP1L, EBPL, EDN1, EEA1, EEF1AKMT3, EGLN3, EGR1, EHD4, EIF4B, EIF4E3, ENPP1, ENTPD1, ENTPD7, EPC1, ERAP1, ERAP2, ERH, ERP29, ESF1, ETFRF1, ETV7, F3, F5, FABP4, FAM111A, FAM111B, FAM177A1, FAM20B, FAM20C, FAM32A, FBP1, FBXO38, FBXO39, FBXO48, FCER1G, FCGR1A, FCGR3A, FDFT1, FGD2, FGL2, FHIP2A, FJX1, FLI1, FLT1, FN1, FNDC3A, FNIP1, FOS, FOSB, FOSL2, FOXN3, FOXS1, FRAT1, FRAT2, FRS2, FUNDC1, FUT1, FXR1, FXYD4, FYB1, G0S2, GADD45A, GADD45B, GADD45G, GALM, GBP1, GBP2, GET3, GFOD2, GFPT1, GHSR, GIMAP4, GIMAP7, GIMAP8, GK5, GLRX, GM2A, GNA13, GNL2, GNPTAB, GOSR2, GPAT4, GPATCH1, GPBP1, GPCPD1, GPM6B, GPR18, GPR84, GRHL3, GRIP2, GUF1, H1-3, H2BC21, HAVCR2, HBEGF, HCAR2, HDAC4, HERC5, HES4, HMCES, HMGB2, HMGCR, HNRNPU, HOOK2, HPS4, HSP90AA1, HSPA4, HSPA6, HSPA8, HSPD1, HSPH1, ID2, IDO1, IFI35, IFI44, IFI44L, IFIT1, IFIT2, IFITM1, IFITM3, IFNB1, IL15RA, IL1A, IL1RAP, IL27, IL2RG, IL7R, IMP3, ING3, INHBA, INPP1, INSIG1, INTS6, IRAG2, IRF7, IRS2, ISCA2, ISG15, ISG20, ITCH, ITGB8, ITPR2, ITPRIPL2, ITSN2, IVNS1ABP, JADE2, JAG1, JMJD4, JUNB, KAT14, KAT6A, KDM6A, KDM6B, KDM7A, KHNYN, KIAA1328, KLF6, KLF8, KLF9, KLHL36, KMO, KMT2E, KRAS, LAP3, LGALS9, LMO2, LMO4, LPCAT3, LPL, LRP8, LTA4H, LUC7L, LY86, LY9, LYSMD2, MACF1, MAD2L2, MAFF, MAP3K4, MAP3K8, MARCHF1, MARCKS, MARCKSL1, MASP2, MAX, MCEMP1, MDK, MED13, MEF2D, METTL1, METTL3, MGST3, MICAL2, MICOS13, MNDA, MRC1, MRPL44, MRPL46, MRPL52, MRPS34, MT-ATP6, MT-ATP8, MT-CO2, MT-CO3, MT-CYB, MT-ND2, MT-ND3, MT-ND4, MT-ND4L, MT-ND5, MT-ND6, MTHFD2, MYBPC3, MYC, MYH3, MYLIP, MYO1D, NAA25, NAGK, NAMPT, NAP1L5, NCEH1, NCR1, NDEL1, NDUFA2, NDUFAB1, NDUFB1, NDUFB11, NEMF, NET1, NFATC2IP, NFIL3, NFKB1, NFKBIA, NFKBIB, NFKBID, NFKBIZ, NINJ1, NMI, NOD2, NPC2, NR1D2, NR4A1, NR4A2, NR4A3, NSRP1, NT5C3A, NTN4, NUBPL, NUPR1, NVL, NXPE3, OAS1, OCSTAMP, ODC1, ODF2L, OGFR, OLFM1, ORAI2, OSM, OSTC, P2RY11, PADI2, PAQR8, PARP3, PARP9, PCF11, PCYOX1, PDCD1LG2, PDE4A, PDE4B, PDGFC, PDIK1L, PDK1, PECR, PELI1, PER1, PFDN1, PGAM1, PGK1, PHACTR1, PHF20L1, PI4K2B, PIK3CD, PIK3IP1, PIK3R1, PILRA, PIM1, PIN1, PKN2, PKNOX1, PLA2G2D, PLAC8, PLCD1, PLK2, PLK3, PLPBP, PLPP6, PLTP, PLVAP, POGLUT3, POGZ, POLR2A, PON1, PPA1, PPARG, PPBP, PPIF, PPIL1, PPM1D, PPM1K, PPP1R12A, PPP1R15A, PPP2R2A, PPT1, PRCP, PRDM1, PRDX1, PRIMPOL, PRKAG1, PRKAR2A, PRKRIP1, PRKX, PRPF3, PRPS2, PRR14, PSMA2, PSMA6, PSMB1, PSMB8, PSMB9, PSME2, PSMF1, PTAFR, PTBP2, PTGER4, PTGS2, PTPRCAP, PTPRO, PUS10, PXK, R3HDM1, RARA, RASAL2, RBBP6, RBM10, RBM27, RBX1, REC8, REL, REPS1, RESF1, RETREG1, REV3L, RFX5, RGS1, RHOB, RHPN2, RILPL2, RLBP1, RLF, RLIM, RMI1, RNASEH2B, RNASEL, RND3, RNF103, RNF114, RNF6, RSAD2, RSF1, RSRC2, RSRP1, RTP4, RUBCN, RUBCNL, RYBP, S100A12, S100A4, S100A8, S100A9, SAFB2, SAMHD1, SART1, SAT1, SBNO2, SCD, SDF2, SDHC, SDHD, SELENOO, SEMA3C, SEMA4A, SENP1, SERPING1, SERTAD1, SERTAD3, SESN2, SESN3, SFSWAP, SGK1, SH2D1B, SHISA5, SIGLEC1, SIK1, SIK3, SIRT1, SLAMF7, SLC16A6, SLC19A2, SLC22A15, SLC25A25, SLC25A28, SLC25A33, SLC25A36, SLC25A38, SLC25A40, SLC25A51, SLC2A3, SLC30A1, SLC35D1, SLC35F6, SLC36A4, SLC39A7, SLC45A4, SLC46A1, SLC71A1, SLC71A2, SLFN11, SMAD3, SMARCA5, SMC4, SMS, SNAPC1, SNIP1, SNRPC, SNX30, SNX5, SOCS1, SOD2, SPART, SPCS1, SPMIP2, SPP1, SPSB1, SPTAN1, SPTBN1, SPTLC1, SPTLC2, SRGAP1, SRGN, SRP9, SRPRB, SRSF12, SRXN1, SS18L2, SSR3, STAT1, STAT2, STING1, STIP1, STK17B, STXBP1, SYTL2, TAB2, TAGAP, TAGLN, TAP1, TAP2, TASL, TBC1D9, TBCD, TCTN1, TEC, TENT2, TENT5A, TENT5C, TERF2IP, TFEC, TFIP11, THAP5, THBS1, THBS2, THUMPD2, TIMM22, TIMM8B, TIMP1, TIPARP, TLR2, TLR3, TMED7, TMEM106A, TMEM115, TMEM131L, TMEM140, TMEM147, TMEM156, TMEM243, TMEM60, TMEM92, TMOD4, TNF, TNFAIP3, TNFAIP6, TNFSF13B, TNIP3, TNS1, TOB1, TRAF5, TRAFD1, TREX1, TRIM22, TRIM38, TRIO, TRIP11, TRIR, TRPM7, TSC1, TSLIG3C, TSPAN13, TTF2, TXN, UBC, UBE2C, UBE2L3, UBE2L6, UBE2V1, UBE2V2, UBL3, UBR2, UBR4, UBTD1, UBTD2, UCP3, UGCG, UNC93B1, UPP1, UQCR10, URM1, USP18, USP36, USP37, USP42, UTP20, VAMP2, VAV3, VCPIP1, VEGFA, VPS25, VPS54, VWA5A, WARS1, WDR33, WDR91, XCR1, YTHDC1, ZBTB1, ZBTB11, ZBTB2, ZBTB22, ZC3H12A, ZC3H12C, ZC3H12D, ZC3H7A, ZCCHC2, ZCCHC7, ZFAND2A, ZFAND5, ZFP2, ZFP36, ZFX, ZHX2, ZMAT3, ZNF200, ZNF33B, ZNF618, ZRANB1
